Gene lists read by software from the paper's tables and supplementary files (Rummagene). Names were converted to human gene symbols, whatever the organism studied; row order is not kept.

Genes (27): MSN, VIM, GDF15, BIRC3, CHI3L1, IFIT2, IFIT3, PHB2, GPX3, CXCL1, TTLL10, LYZ, LPCAT3, CTSE, PCNA, EMG1, C12orf57, TNFRSF18, ZEB1, BCL2L2, ATN1, PTPN6, TCEAL1, OASL, IGFBP2, LDHA, MMP1
Column: 41388_2021_2067_MOESM1_ESM.docx-1-Name
Caption: selected populations by semi-quantitative PCR of designed amplicons was confirmed as shown in Fig. **S1A, B**  Supplementary Information

Paper: PMC8724006
